Source: Rummagene, which extracts columns of genes from supplementary tables. Genes are given as human symbols even where the study used another organism, and not in the table's order.

Genes (127): ABHD14B, ACLY, ACTMAP, ADAMTSL4, AGPAT1, AKR7A2, ANKRD35, ANXA6, AP2M1, ARAP3, ARHGAP18, ARHGAP30, ATP8B2, ATP8B4, CASP1, CBR4, CCNB1IP1, CD37, CD59, CD74, CDK5RAP3, CNPY2, COX16, CPVL, CSF2RB, CUEDC2, CX3CR1, CYP1A1, CYP4F3, DDIT4, DENND3, DGAT2, EBP, ERP44, ESX1, F11R, FAM53C, FBXW11, FCER1G, FKBP5, FTL, FTO, FYB1, GM2A, GPX1, GRN, HNMT, IDS, IL4R, INAVA, INPP5D, IP6K2, IRF8, KIF21B, LIN28B, LTA4H, LY86, LY96, MAP3K13, MAP7D1, MEST, MORF4L2, MPO, MRAS, MT1X, MT2A, N4BP2L2, NAV1, NCF4, NLRC5, NOLC1, OGT, PAG1, PAPSS1, PARVG, PCCB, PCYOX1L, PEA15, PECAM1, PIH1D1, PNPO, POC1A, PRAME, PRIM1, PRPS1, PRRC2A, PRRC2B, PSAP, PSMD3, QPRT, RAB8B, RAD51, RADX, RASSF4, RASSF5, RDH11, RGS16, RNF114, RNF135, RNFT2, SASH1, SAT1, SFXN3, SLPI, SNRPA, SP110, SPATA20, SQOR, STK4, SYTL1, TBC1D7, TCEAL3, TIFA, TMEM161A, TNFSF13B, TTC7B, TUBA4A, TUBG1, TYK2, UCP2, UGGT1, UROS, VARS2, VIPR1, WDFY4, ZMYND8, ZNF217
Column: oncotarget-10-3462-s002.docx-0-Gene_Name
Caption: microarray data (Figure 4C–4E) is with that of increased acetylation whereby 130 genes overlap (**Supplementary Table 1**)

Paper: PMC6544403
